Paper: PMC4648203
Source: Rummagene, which extracts columns of genes from supplementary tables. Genes are given as human symbols even where the study used another organism, and not in the table's order.

Column: f1000research-4-7471.nxml--Gene_Locus
Caption: details of unpublished mutations are not included in the present study and feature in **Table 2**  List of disease-associated mutations in Omani nationalsFGFR3CYP 21A2CYP17A1HRCOL4A3COL 4A5ALMS1WDR72HSD11B2SLC2A10Vps33BFASPTHB1FLJ23560BRCA 1CPSICPT2 genePHOX2BTPP1GDAP1VPS13BCFTRATP8B1ABCB11ABCB4GDF5NCF1CYBB, XKUGT1A1ATP6V0A2PYCR1GJB2ABCC8DMD15q26ED1EDARNR2E3EVCNHLRC1CHRNGETHE1F10BRCA2SLC2A2MEFVG6PDTTC7ASCYL1BP1GORABCYP1B1GAARAB27ACFIAP3B1GLRA1PRF1INSRLDLRGPIHBP1QDPRAGXTMTHFRTBCEALPLHTTHIP1RTGM1NTRK1IVDINPPSECEP 290KIND1GJC2HADHAPTRF-CavinAGPAT2SEIPINLAMIN A\CDYSFDCXTGFBR1 or 2KCNQ1GCKKIAA1033HIST 3H3DEAF1TMEM67CDK5RAP2ASPMPYCR2PCNTMCOLN1GLB1RETATP7ADMPKNPHS1NPHS2PTPN11NPC1LEPRE1SERPINF1TCIRG1DDX59MR-1 genePEX-1LBRSDHBLHX3PCLOFCYTSEC63SLC4A1RABS 1MECP2ROR 2RAG1SMN1ERLIN 2SPG 20FA2HDDHD2GRID2BHLHA9DDR2CHST3MESP2;ATXN7;HSPG-2LIFRDNASE1L3FGFR-3CULOBCL1CBSTRB2VHL
Genes (108): AGPAT2, FGFR3, SEC63, INSR, CBS, GAA, KCNQ1, PRF1, LDLR, DYSF, BBS9, LHX3, G6PD, GRID2, HTT, CHST3, DNASE1L3, CYP17A1, QDPR, PHOX2B, MECP2, CDK5RAP2, GDAP1, GLB1, GLRA1, CHRNG, SDHB, LIFR, ABCB11, WDR72, DDX59, HADHA, SLC2A2, ALMS1, TPP1, GORAB, TTC7A, PYCR2, RAB27A, NPHS2, WASHC4, NHLRC1, AGXT, GJB2, EDA, DEAF1, P3H1, PKHD1, GPIHBP1, IVD, ATP8B1, NPHS1, SMN1, CFI, PYCR1, UGT1A1, PCNT, FA2H, DMD, NR2E3, HIP1R, DDHD2, GJC2, BRCA2, BHLHA9, LBR, NCF1, SERPINF1, ATP6V0A2, COL4A3, RET, DMPK, NPC1, ABCC8, ETHE1, DCX, VPS13B, TBCE, SLC4A1, FERMT1, MTHFR, ALPL, ATP7A, VHL, SLC2A10, PTPN11, EVC, EDAR, ASPM, TMEM67, CYP1B1, TCIRG1, F10, HR, PCLO, FAS, CFTR, NTRK1, AP3B1, GDF5, MEFV, ABCB4, MCOLN1, GCK, HSD11B2, DDR2, TGM1, RAG1
